Paper: PMC10689457
Source: Rummagene, which extracts columns of genes from supplementary tables. Genes are given as human symbols even where the study used another organism, and not in the table's order.

Column: 12276_2023_1108_MOESM1_ESM.xlsx-S1-Unnamed_26
Caption: human HCC cell lines (Hep3B, HepG2, Huh7 and MHCC97H) using lentivirus expressing HBx (Fig. **1**)  Supplementary Data 1
Genes (14): BPTF DNA2 FDFT1 IQGAP1 MGAT5 MIMS1 NFATC3 PIK3CB PPP1R13B PRPSAP1 STX6 TRIM24 USP3 ZCCHC2

Column: 12276_2023_1108_MOESM1_ESM.xlsx-S4-Unnamed_2
Caption: human HCC cell lines (Hep3B, HepG2, Huh7 and MHCC97H) using lentivirus expressing HBx (Fig. **1**)  Supplementary Data 1
Genes (23): ANXA2 DBN1 DCD DSP FASTKD3 H1-6 H2AC11 HLA-DQB1 HNRNPR ISM2 KRT1 KRT17 KRT6A KRT78 LTF PRSS3 RPS3 RRP1B SNRPF TUBA1C TUBB2B VIM YBX1
